Paper: PMC10976808
Source: Rummagene, which extracts columns of genes from supplementary tables. Genes are given as human symbols even where the study used another organism, and not in the table's order.

Column: PHY2-12-e15957.nxml-TABLE_4-Unnamed_0
Genes (21): ADIPOQ ADIPOR1 ADIPOR2 CCL2 CIDEA GDF15 HOXC9 IL10 IL6 ITLN1 LEP NFE2L2 NRF1 PPARGC1A PRKAA1 RETN SIRT1 TBX1 TFAM TNFRSF9 UCP1

Column: PHY2-12-e15957-s001.docx-0-Gene_symbol
Genes (24): ADIPOQ ADIPOR1 ADIPOR2 CCL2 CIDEA GAPDH GDF15 HOXC9 IL10 IL6 ITLN1 LEP NFE2L2 NRF1 PGK1 PPARGC1A PPIA PRKAA1 RETN SIRT1 TBX1 TFAM TNFRSF9 UCP1
